Paper: PMC13518267
Gene lists read by software from the paper's tables and supplementary files (Rummagene). Names were converted to human gene symbols, whatever the organism studied; row order is not kept.

Column: v1.xml-TABLE_1-GLX
Genes (5): BGN CD44 CS GPC1 HSPG2
